Paper: PMC12811241
Source: Rummagene, which extracts columns of genes from supplementary tables. Genes are given as human symbols even where the study used another organism, and not in the table's order.

Column: 41420_2025_2883_MOESM1_ESM.docx-1-Up
Genes (35): CCL16, CCL2, CCL20, CCL22, CCL24, CCL28, CCL5, CCL7, CSF2, CX3CL1, CXCL12, CXCL16, CXCL2, CXCL3, CXCL5, CXCL8, CXCR2, FGF5, HDGF, HMGA2, HMGB1, HMGB2, IL10, IL11, IL17B, IL17D, IL18, IL1A, IL1B, IL1RN, IL24, IL33, IL6, PDGFA, VEGFA

Column: 41420_2025_2883_MOESM1_ESM.docx-1-Down
Genes (28): ANG, CCL11, CCL26, CGB2, CLEC3B, COLEC10, COMP, CSF1, CXCL1, CXCL10, CXCL6, CXCR4, FAM180A, FAM3A, FSTL3, HYAL3, IGFBP4, IL12A, IL15, IL16, IL23A, IL32, IL34, PLA2G15, PRDX4, TGFB1, TGFB2, TGFB3
